Gene lists read by software from the paper's tables and supplementary files (Rummagene). Names were converted to human gene symbols, whatever the organism studied; row order is not kept.

Genes (1736): AAK1 ABCA2 ABCC1 ABCD2 ABCG4 ABHD12B ABL2 ABLIM1 ABT1 ABTB3 ACAT2 ACBD5 ACTR1A ACTR8 ACTRT2 ACVR1C ACVR2B ADAMTS19 ADAMTS5 ADAMTS6 ADAMTS9 ADAR ADAT2 ADCY6 ADCY7 ADCYAP1 ADGRA2 ADGRL1 ADH6 ADORA1 ADPRS ADRA1A ADRA2B AFAP1 AFAP1L1 AFAP1L2 AFF1 AFF2 AFTPH AGK AGL AGO1 AGPAT4 AGR2 AGRP AHCYL2 AIF1L AIM2 AK2 AK5 AKAP13 AKR1B1 ALAD ALDH5A1 ALG10B ALG6 ALK ALOX12B ALOXE3 ALPI ALPK3 ALS2CL AMD1 AMMECR1L ANAPC1 ANGPT2 ANGPTL4 ANK2 ANKEF1 ANKH ANKRD12 ANKRD13A ANKRD28 ANKRD46 ANKRD50 ANKRD52 AOX1 AP1B1 AP2M1 AP3B2 AP4E1 APOL6 APPL2 AQP1 AQP2 ARF3 ARFGAP3 ARFGEF1 ARFIP2 ARHGAP12 ARHGAP18 ARHGAP19 ARHGAP24 ARHGAP26 ARHGAP29 ARHGDIA ARHGEF39 ARK2C ARL11 ARL13B ARL14 ARL3 ARL5A ARMC1 ARPC1A ARPC5 ARPP19 ARRDC2 ARSB ARSJ ARX ASB1 ASB6 ASF1A ASH1L ATCAY ATG14 ATG4B ATOX1 ATP10B ATP13A3 ATP2B3 ATP6AP2 ATP6V1A ATP7A ATP7B ATP9A ATPSCKMT ATRN ATRNL1 ATRX AUH B3GALNT1 B3GALT5 B3GNT2 B3GNT3 B4GALT7 BACE1 BAG4 BAG5 BAZ2A BBS12 BCL10 BCL11A BCL2L1 BCL2L2 BCL9L BCLAF1 BCORL1 BDH2 BEND4 BET1 BEX4 BICC1 BICD2 BLOC1S4 BLOC1S6 BNC2 BNIP3L BPNT2 BRD4 BRF1 BSDC1 BTBD10 BTBD3 BTBD9 BTN2A1 BTN2A2 BTNL9 C10orf88 C11orf24 C11orf58 C14orf119 C18orf54 C19orf53 C1QL1 C1QTNF7 C1RL C1orf141 C1orf216 C2CD2 C2orf69 C4orf46 C5AR2 C5orf22 C6 C6orf136 C6orf47 CA13 CACNA2D4 CACNG4 CACUL1 CALHM1 CALM1 CALN1 CAMKK2 CAP1 CAP2 CAPN15 CAPN2 CAPN5 CAPN7 CARD14 CASC3 CASKIN1 CAST CAV1 CAV2 CBFA2T2 CBLN2 CBX6 CBX7 CCDC117 CCDC13 CCDC167 CCDC186 CCDC25 CCDC83 CCDC86 CCDC88C CCHCR1 CCL22 CCN2 CCN4 CCNC CCNI CCR3 CD1E CD200 CD200R1 CD28 CD2AP CD300LB CD300LF CD33 CD44 CD47 CD59 CD86 CD93 CDAN1 CDC7 CDCA8 CDH3 CDIP1 CDK5R1 CDKL2 CDS2 CDX1 CDX2 CEBPA CELF2 CELSR1 CEP170B CEP350 CEP85L CERS2 CES3 CETN3 CFAP126 CFAP418 CGGBP1 CHCHD6 CHCT1 CHD2 CHD3 CHL1 CHML CHRNA4 CHRNB2 CHST3 CHST8 CHUK CILK1 CIMIP5 CIP2A CKAP4 CLCN5 CLCN6 CLDN1 CLDN22 CLDN23 CLDN3 CLIC2 CLIP2 CLTA CMPK1 CMTM4 CMTM6 CNGA2 CNN2 CNNM1 CNNM2 CNNM4 CNOT1 CNOT6L CNP CNPY3 CNST CNTN2 CNTNAP1 CNTNAP5 COA8 COCH COL19A1 COL1A1 COL5A3 COL6A3 COL9A2 COPS3 COQ7 CORO1C COX15 COX19 CPB2 CPD CPLX2 CPNE3 CR1 CREB5 CRISPLD2 CRK CRLF3 CRP CRTAM CRTC3 CSF2 CSMD3 CSNK1G1 CSNK1G3 CSPG4 CTBP2 CTDSP2 CTH CTHRC1 CTNNA1 CTSC CTSE CTSV CUL4A CUL4B CUX2 CXCL12 CYB5D1 CYBB CYFIP2 CYLD CYP27B1 CYP27C1 CYP3A4 CYP3A7 CYYR1 DAAM2 DAND5 DAPK2 DBF4B DBNL DBX2 DCAF12L1 DCAKD DCLRE1A DCUN1D4 DDIT4 DDX31 DDX3X DDX3Y DDX6 DEFB132 DEK DELE1 DENND11 DGKG DGKQ DHDDS DHX32 DHX37 DIAPH2 DIO1 DIO2 DIS3 DLG2 DLGAP2 DLGAP3 DLST DLX3 DMXL1 DMXL2 DNAAF9 DNAI4 DNAJB1 DNAJC5 DNAJC5B DNAJC6 DNAL4 DNASE1L1 DOCK3 DOCK5 DOCK6 DOCK8 DOCK9 DOLPP1 DOT1L DPH5 DPM2 DPP6 DPY19L3 DRD4 DRD5 DRP2 DSCAML1 DSEL DSG3 DSN1 DST DSTYK DUSP1 DUSP18 DUSP5 DUXA DYNC1LI2 DYNLT3 E2F3 E2F7 EBF2 EBF3 EDA EDAR EDEM1 EDN3 EEA1 EEF1A1 EEF1AKMT2 EEF1AKMT3 EEIG2 EFEMP1 EFHC2 EFNA3 EFNA4 EFNB3 EGFR EGLN2 EHD1 EIF3J EIF4A1 EIF4B EIF5AL1 ELAVL1 ELF2 ELF3 ELF4 ELMO1 ELOVL2 ELOVL4 ELOVL7 ELP1 EMID1 ENAH ENC1 ENDOD1 ENPEP ENPP5 ENTPD7 ENTR1 EPB41 EPB41L5 EPCIP EPG5 EPHA4 EPHA7 EPHB4 EPM2A EPS15 ERBB4 ERC2 ERCC8 ERMAP ESM1 ESRP2 ESRRG ETF1 EVA1B EXOC5 EXOC6 EYA1 EYA4 EZR FAAP100 FADS1 FADS2 FAF2 FAIM FAM114A2 FAM117A FAM156A FAM156B FAM204A FAM43B FAM53C FAM86B1 FANCC FANCM FARP1 FARP2 FAT3 FAXC FAXDC2 FBN1 FBN2 FBXL19 FBXL2 FBXL7 FBXO21 FBXW11 FBXW2 FCGR3A FCGR3B FCHSD2 FCRL4 FERRY3 FGF1 FGF7 FGFR1 FGL2 FHIP2A FJX1 FLI1 FLT4 FLYWCH1 FMN2 FMO2 FMR1NB FN1 FN3K FNIP2 FOXC1 FOXG1 FOXJ1 FOXJ3 FOXK2 FOXL2 FOXL2NB FOXN3 FOXO1 FOXP1 FOXP3 FOXP4 FOXQ1 FPR3 FREM2 FRMD5 FRMD8 FRS2 FSCN1 FSHB FTL FTMT FUCA1 FURIN FUT4 FUT8 FXR2 FYCO1 G6PC2 GAB2 GABARAPL1 GABBR1 GABBR2 GABRB3 GALNT1 GALNT10 GALNT16 GALNT9 GALR1 GARNL3 GAS2 GATA2 GBP2 GCH1 GCLC GCNT2 GDI1 GDI2 GEM GGA2 GGPS1 GGT5 GID8 GIGYF1 GIGYF2 GIMAP4 GIMAP6 GIT2 GJC1 GLDN GLI3 GLOD4 GLRA2 GLRX GLS GLS2 GNAI1 GNAI3 GNB4 GNPNAT1 GOLGA8A GOLGA8B GOLM2 GON4L GOSR2 GPD2 GPM6A GPR107 GPR108 GPR137C GPR83 GPR84 GPR85 GPRIN3 GPX6 GPX7 GRHL2 GRIA2 GRIK3 GRIN1 GRM5 GRM7 GRTP1 GSTP1 GUCA1B GXYLT1 GZF1 GZMM H1-7 H2AC20 H2AJ H6PD HAPLN4 HAVCR2 HCAR2 HCAR3 HCN2 HDAC2 HDAC4 HECW1 HEMK1 HEPACAM HEPHL1 HEXIM2 HHAT HIC1 HIC2 HIP1 HIPK2 HIVEP2 HLA-B HLA-DOA HLF HLTF HMGCLL1 HNF4A HNRNPA3 HORMAD2 HOXA3 HOXA9 HOXB13 HOXB5 HOXD1 HOXD3 HPGD HPS4 HRH1 HS2ST1 HS6ST3 HSBP1 HSF5 HSP90AA1 HSPA13 HSPBAP1 HTR4 HUNK HYOU1 ID4 IDH1 IFI44 IFI44L IFIT2 IFNAR1 IFT70A IGF1R IGF2 IGF2BP2 IKZF1 IL13RA1 IL15RA IL17D IL17RD IL17RE IL36G ILRUN INSR IPO8 IQCE IQGAP1 IQGAP2 IRAK3 IRF2 IRS2 ISG20L2 ISY1 ITGA3 ITGA8 ITGAL ITGB8 ITPKB JAK1 JAK2 JAZF1 JDP2 JPH2 JUP KANK3 KATNAL1 KBTBD11 KCMF1 KCNA1 KCNA6 KCNA7 KCNE4 KCNIP1 KCNJ12 KCNJ13 KCNJ14 KCNJ9 KCNK4 KCNN4 KCNS2 KCTD12 KCTD15 KCTD2 KCTD20 KDELR3 KDM7A KHNYN KIAA0232 KIAA1210 KIAA1549 KIF1A KIF21A KIF3C KLF11 KLF12 KLHL2 KLHL42 KLHL9 KLRK1 KMO KMT2C KPNA6 KREMEN1 KREMEN2 KRT71 KRTAP1-1 KSR2 KYAT3 KYNU L3MBTL4 LACC1 LAMB3 LAMC1 LAMC3 LANCL2 LANCL3 LARP1 LARP6 LASP1 LCORL LDB2 LDLR LDLRAP1 LDOC1 LEPROTL1 LETMD1 LGI2 LHFPL2 LHFPL4 LHFPL6 LHX5 LIN28B LIN7C LMNB2 LMO3 LMOD1 LONRF3 LOXL4 LPGAT1 LPIN2 LPL LRAT LRATD2 LRFN1 LRIG3 LRP4 LRRC2 LRRC32 LRRC49 LRRC55 LRRC58 LRRC7 LRRC8E LRRFIP1 LTBP1 LTO1 LUZP1 LY6E LYPLA1 LYSMD4 LZTFL1 LZTS1 LZTS2 MACO1 MADD MAEA MAFF MAFG MAML1 MAML3 MAN1A2 MANEA MAP10 MAP2K4 MAP3K14 MAP3K2 MAP3K3 MAP6 MAPK14 MARCKS MARF1 MAT2B MC2R MCL1 MCOLN3 MDFIC MDGA2 ME1 MECOM MECP2 MECR MED12L MED14 MED31 MED8 MEFV MEIS1 MEIS2 MEST MET METTL18 METTL4 MID1 MIEF1 MIER3 MIGA1 MINAR1 MITF MKI67 MKRN3 MKS1 MLLT3 MLXIP MMP14 MMP15 MMP24 MMP25 MMP9 MOB1B MOB3A MORN4 MOSPD2 MPP7 MPZ MRC2 MRFAP1 MRFAP1L1 MRGBP MRPL19 MRPL30 MRPL34 MRPL49 MRPL9 MRPS14 MRPS2 MRTFB MS4A4A MS4A8 MSI2 MSN MSTO1 MTCL3 MTF1 MTMR4 MTMR6 MTPN MTURN MTX3 MXD1 MXD4 MYCL MYH1 MYH4 MYH9 MYO10 MYO1B MYO5B MYO9B MYOZ2 MYRF NAGS NAP1L5 NCALD NCAM2 NCAN NCAPH NCOA7 NCOR2 NDRG1 NDUFAF7 NEBL NELFA NELL2 NEMP1 NEUROD4 NFAT5 NFIB NFS1 NGFR NHERF4 NHSL3 NID2 NIPA1 NIPA2 NKAIN3 NKAPL NKX2-1 NKX2-2 NLE1 NLGN2 NME4 NME9 NMT1 NOC2L NOD1 NOM1 NOSIP NOTCH2 NPAP1 NPTX2 NPTXR NR1I2 NR2C2 NR2E3 NR2F2 NR4A3 NR5A2 NRIP3 NRSN1 NSD2 NTNG1 NTRK3 NUBP1 NUDT16 NUDT21 NUP153 NUP160 NUP205 NUP214 NUS1 OCRL OGDHL OLFM4 OLIG3 ONECUT2 OPA3 OR2C3 ORAI2 OSBPL11 OSBPL7 OSCAR OTUB2 OTUD3 OTUD4 OTUD7B P2RY1 P4HA3 PABPC5 PACSIN1 PAG1 PAN3 PAPLN PAPOLB PAPPA PAPSS2 PAQR4 PARD6G PARP1 PARPBP PARVA PAX5 PBOV1 PCDH12 PCDH17 PCDHB12 PCDHGA1 PCDHGA10 PCDHGA11 PCDHGA12 PCDHGA3 PCDHGA5 PCDHGA6 PCDHGA7 PCDHGA8 PCDHGB1 PCDHGB2 PCDHGB4 PCDHGB6 PCDHGB7 PCDHGC3 PCDHGC4 PCDHGC5 PCGF2 PCGF6 PCLO PCMTD2 PCSK6 PDCL PDE11A PDE4C PDE8A PDE8B PDIK1L PDK1 PDXDC1 PDXK PDXP PELI1 PEPD PER2 PERP PEX5L PFAS PFKFB3 PFN2 PGAP1 PGM2L1 PGPEP1 PHF21B PHTF2 PI15 PIGZ PIK3C2A PIK3CD PIKFYVE PIP4K2B PIPOX PITPNA PITPNB PITPNM2 PKHD1 PKNOX1 PKP1 PLA2G2D PLCL2 PLEKHA2 PLEKHA3 PLEKHG4B PLEKHO2 PLPP6 PLSCR4 PLVAP PLXNA2 PLXNA4 PML PNLIPRP3 PNMA3 PNMA5 PNMA8A PNP PODXL PODXL2 POLH POLR1F POLR2J POU2F2 POU2F3 POU4F1 PPFIA3 PPIL2 PPIL6 PPM1H PPP1R12C PPP1R1A PPP2CA PPP2CB PPP2R2D PPP2R5D PPP2R5E PPP3R2 PRAF2 PRDM1 PRDM12 PRDM16 PRELID3A PRELID3B PREX1 PRH2 PRKAB1 PRKX PRND PROK1 PROSER3 PRPS2 PRR3 PRR30 PRRG1 PRRT2 PRRX1 PSD2 PSD3 PSMD5 PTBP1 PTBP2 PTBP3 PTCHD1 PTGFRN PTMA PTPA PTPMT1 PTPRB PTPRD PTPRH PTPRK PTPRO PTPRT PTPRZ1 PURB PVR PWWP2B PXDN PXYLP1 PYDC1 QKI QPCTL RAB11FIP4 RAB14 RAB15 RAB30 RAB34 RAB37 RAB38 RAB39B RAB40C RAB5C RAB6A RAB6B RAB6C RAB8B RAD51B RAI14 RALGAPB RALGPS1 RANBP10 RANBP2 RAP1GDS1 RAP2C RAPGEF5 RAPGEF6 RAPH1 RARB RARG RASGRP1 RASSF4 RAVER1 RB1CC1 RBBP9 RBM10 RBM15B RBM23 RBMS1 RBMX RBMXL2 RBPJ RC3H1 RCE1 RCL1 RDH12 RDH16 RDH8 REEP2 REEP5 REPS2 RERG RFC1 RFC3 RFC4 RFFL RFPL4B RFT1 RFTN1 RGS21 RGS3 RGS6 RHO RIC3 RIC8B RICTOR RIMS1 RIMS2 RIMS4 RNF114 RNF145 RNF38 RNF44 RORB RORC RPL10 RPL28 RPS23 RPS6KB1 RRP15 RS1 RSPO1 RSRP1 RTF1 RTKN2 RTL6 RTN4RL1 RTP1 RUNX2 RWDD2A S1PR2 S1PR3 S1PR5 SACM1L SAMD12 SAMD5 SAMD9 SCAF11 SCARB2 SCG2 SCN1A SCN2A SCN2B SCN3B SCNN1G SCOC SDC1 SDC2 SEC14L5 SEC22A SEC61A1 SEC61B SELENOI SELP SELPLG SEMA5B SEMG1 SEMG2 SENP1 SEPHS2 SERBP1 SERP2 SERPINA11 SERPINB7 SERPINH1 SERTAD1 SESN1 SF3A3 SF3B4 SFT2D3 SFXN2 SFXN5 SGCB SGCD SGK1 SGMS2 SGPP1 SGSM1 SGTB SH2D3A SH3BP2 SH3GL2 SH3PXD2A SH3PXD2B SH3TC2 SHB SHISA5 SIGLEC1 SIGLEC11 SIGLEC12 SIGLEC7 SIGLEC8 SIMC1 SIPA1L3 SIRT1 SIX5 SLA SLAMF7 SLBP SLC10A7 SLC12A9 SLC16A3 SLC16A6 SLC18B1 SLC1A2 SLC22A10 SLC22A2 SLC23A2 SLC24A4 SLC25A32 SLC25A36 SLC25A38 SLC25A39 SLC25A42 SLC25A53 SLC26A2 SLC26A4 SLC26A7 SLC27A4 SLC2A12 SLC2A6 SLC30A3 SLC30A5 SLC30A7 SLC31A2 SLC33A1 SLC35E1 SLC35F2 SLC35F5 SLC39A1 SLC39A8 SLC41A1 SLC45A1 SLC46A3 SLC47A1 SLC4A1 SLC4A8 SLC5A12 SLC5A9 SLC68A1 SLC6A1 SLC6A12 SLC6A2 SLC6A20 SLC6A6 SLC7A2 SLC7A8 SLC8A2 SLC9A2 SLC9C2 SLCO1B3 SLFN11 SLITRK5 SMAP2 SMARCA2 SMARCD1 SMC2 SMC6 SMCR8 SMIM14 SMIM15 SMPD3 SMPD4 SMUG1 SMURF1 SNED1 SNRK SNRPE SNX1 SNX15 SNX29 SNX30 SOBP SORBS1 SORBS3 SORCS1 SOWAHD SOX12 SOX13 SOX4 SOX7 SOX8 SOX9 SP1 SP3 SPANXA2 SPATA18 SPATS2L SPECC1 SPIN3 SPOPL SPRN SPRR2A SPRTN SPRY4 SPRYD4 SPTBN1 SPTLC1 SPTLC2 SPTSSA SPTY2D1 SQLE SQOR SRF SRGAP2 SRGAP3 SRPK1 SRSF1 SSH2 SSR3 SSTR1 ST3GAL3 ST8SIA1 ST8SIA3 ST8SIA6 STARD13 STC1 STC2 STEAP4 STIMATE STK4 STOM STOML1 STX5 STX6 STXBP1 STXBP4 STXBP5 STXBP6 STYK1 SUDS3 SULT1C2 SUMF1 SUMO1 SUPT16H SUPT7L SURF4 SUV39H1 SUV39H2 SV2A SVOP SYAP1 SYNJ1 SYNPO2L SYT1 SYT13 SYT2 SYT9 TAF5L TAFA1 TAFA5 TAGLN2 TAPT1 TATDN2 TBL1X TBL1XR1 TBPL1 TCF7 TDRKH TEAD1 TEDC2 TEFM TENM1 TENM2 TENM4 TENT2 TENT4B TENT5A TENT5C TERT TESMIN TET3 TEX2 TFAP2B TFAP2D TFE3 TFG TGDS TGFB2 TGFBR1 TGFBR3 TGOLN2 THBD THNSL1 THRAP3 THRSP THSD4 THUMPD3 TIGAR TIMM17A TIPARP TK2 TLCD3A TLE1 TLL2 TLN2 TLR7 TM2D2 TM7SF2 TM7SF3 TM9SF3 TMCO6 TMEM100 TMEM121B TMEM123 TMEM128 TMEM129 TMEM132B TMEM138 TMEM158 TMEM167A TMEM170B TMEM200B TMEM213 TMEM218 TMEM220 TMEM242 TMEM260 TMEM268 TMEM40 TMEM63C TMEM70 TMEM86A TMOD3 TMPRSS11F TMTC4 TNFRSF10B TNFRSF10D TNFSF10 TNK1 TNKS TNN TNNI1 TNPO1 TNRC6B TNS1 TOB2 TOP3A TOR1AIP2 TP53TG3 TPD52 TPD52L1 TPGS2 TPM3 TPM4 TPMT TPSAB1 TRAF3IP2 TRAK1 TRAM2 TRARG1 TRDMT1 TRDN TRHDE TRIM33 TRIM38 TRIM4 TRIM44 TRIM55 TRIM56 TRIT1 TRMT5 TRPS1 TSPAN15 TSPAN6 TTBK1 TTC24 TTC3 TTPAL TTYH2 TTYH3 TUBB1 TULP4 TXLNA TXNDC5 TYRO3 TYW5 U2AF1 UACA UBA2 UBE2D2 UBE2K UBE2Q1 UBE2Z UBFD1 UBQLN1 UBR7 UBTD2 UCP3 UGT2B17 UNC119 UNC13A UNG UNK UNKL UQCRB UROC1 USH1G USP31 USP32 USP38 USP46 USP53 USP6 UTP23 UTP25 UVSSA VAMP1 VAMP2 VAMP3 VANGL1 VAPB VASH2 VAT1 VAX2 VCP VEGFC VIRMA VKORC1 VPS13A VPS4B VPS54 VXN WASF2 WBP2NL WDR33 WDR81 WDTC1 WFDC5 WIPF2 WIPI2 WNT4 WNT5A XIRP1 XK XKR5 XPO1 XPO4 XXYLT1 XYLB XYLT1 YBX2 YES1 YIPF2 YIPF4 YPEL2 YRDC ZBED2 ZBTB10 ZBTB14 ZBTB35 ZBTB38 ZBTB39 ZBTB4 ZBTB40 ZBTB7B ZBTB8A ZC3H11A ZC3H12C ZC3H12D ZC3H14 ZC3H7A ZC3HAV1 ZCCHC3 ZDHHC2 ZFP1 ZFP28 ZFP90 ZHX1 ZHX3 ZIC1 ZIC3 ZKSCAN1 ZKSCAN5 ZNF12 ZNF146 ZNF19 ZNF202 ZNF212 ZNF217 ZNF236 ZNF250 ZNF260 ZNF263 ZNF280C ZNF286A ZNF304 ZNF320 ZNF322 ZNF33A ZNF33B ZNF354A ZNF362 ZNF365 ZNF37A ZNF385A ZNF395 ZNF398 ZNF410 ZNF417 ZNF436 ZNF440 ZNF441 ZNF471 ZNF497 ZNF521 ZNF558 ZNF561 ZNF562 ZNF572 ZNF580 ZNF587 ZNF618 ZNF620 ZNF654 ZNF662 ZNF664 ZNF670 ZNF69 ZNF704 ZNF710 ZNF740 ZNF749 ZNF81 ZNHIT1 ZNRF3 ZPBP2 ZSCAN22
Column: oncotarget-03-009-s001.xls-TargetScan-Targets_of_miR-133_1756
Caption: predicted targets of miR-1 or miR-206 and miR-133a or miR-133b was constructed using TargetScan (**Additional Table 1**)

Genes (530): AAK1 ABCC1 ABL2 ACVR2B ADAMTS5 ADAMTS6 ADAR ADAT2 AFAP1 AFAP1L1 AFF2 AGO1 AGPAT4 AIF1L ALAD ALDH5A1 ALG10B ALPI AMMECR1L ANKH ANKRD13A ANKRD50 ANKRD52 AP1B1 ARF3 ARHGAP18 ARHGAP29 ARHGEF39 ARK2C ARL3 ARL5A ARPC1A ARPP19 ASH1L ATCAY ATG14 ATP6V1A ATP7A ATRNL1 BAG4 BCL11A BCL2L2 BCLAF1 BEND4 BET1 BEX4 BNC2 BPNT2 BSDC1 BTBD9 C14orf119 C18orf54 C1RL C2CD2 C2orf69 CACNA2D4 CACNG4 CALM1 CALN1 CAP1 CAPN15 CAPN5 CAV2 CBX6 CCDC25 CCL22 CCN4 CCNC CD28 CD2AP CD47 CD93 CDCA8 CDKL2 CELF2 CERS2 CES3 CHD2 CHL1 CHML CHRNB2 CILK1 CLCN5 CMPK1 CNGA2 CNNM2 CNOT1 CNP CNST CNTN2 CNTNAP1 COL19A1 COL5A3 COL6A3 CORO1C CPLX2 CREB5 CRISPLD2 CRK CRTC3 CSMD3 CSNK1G1 CSNK1G3 CTBP2 CYFIP2 CYLD CYP3A4 DAND5 DBF4B DCAF12L1 DDX3X DDX3Y DENND11 DGKG DIO1 DIO2 DLG2 DLGAP2 DLX3 DNAI4 DNAJB1 DNAJC5 DNAJC6 DOCK5 DOLPP1 DOT1L DRP2 DSG3 DSTYK DUSP18 DUSP5 DYNLT3 EDA EDAR EDEM1 EEIG2 EFNB3 EGFR ELF3 ELMO1 ELOVL2 EPHA4 ERBB4 ESRP2 EXOC5 EYA4 FADS2 FAF2 FAIM FAT3 FAXC FBXW2 FCHSD2 FCRL4 FERRY3 FGF1 FLI1 FN1 FNIP2 FOXN3 FOXP1 FPR3 FREM2 FRS2 FYCO1 GAB2 GABBR1 GABBR2 GALNT10 GAS2 GCLC GIMAP6 GJC1 GLI3 GLS GNAI3 GNB4 GNPNAT1 GPD2 GPR107 GPR137C GPR83 GPR85 GRM7 GXYLT1 H2AJ H6PD HAPLN4 HDAC4 HEMK1 HEPACAM HIC2 HIPK2 HIVEP2 HLA-B HLTF HNF4A HNRNPA3 HORMAD2 HPS4 HSPBAP1 ID4 IFI44L IFNAR1 IGF1R IKZF1 IL17RD IPO8 IRF2 IRS2 KANK3 KCNJ13 KCTD15 KDM7A KHNYN KIAA1210 KIAA1549 KIF3C KLF12 KLHL42 KRT71 KSR2 KYAT3 L3MBTL4 LAMC3 LASP1 LCORL LETMD1 LGI2 LHFPL4 LIN7C LMOD1 LRAT LRFN1 LRRC32 LRRFIP1 LZTFL1 LZTS2 MAFF MAP3K3 MAP6 MARCKS MC2R MECOM MECP2 MECR MED14 MED31 MEIS1 MET MIEF1 MKI67 MLLT3 MORN4 MOSPD2 MPP7 MPZ MRPL19 MRPL49 MRTFB MTF1 MTMR4 MTMR6 MTPN MXD1 MXD4 MYO10 NAP1L5 NCAPH NDRG1 NFAT5 NGFR NHSL3 NIPA1 NMT1 NOD1 NOTCH2 NPAP1 NPTXR NR1I2 NR4A3 NUDT16 NUDT21 NUS1 ONECUT2 OPA3 OSBPL7 OTUB2 OTUD3 PAPOLB PARVA PBOV1 PCDH17 PCDHB12 PCLO PDIK1L PDXK PFKFB3 PFN2 PGPEP1 PI15 PIGZ PIK3C2A PIKFYVE PIP4K2B PITPNA PKHD1 PLEKHA2 PLEKHG4B PLEKHO2 PLXNA4 PML PNP POLH POLR1F POU2F3 PPM1H PPP3R2 PRDM1 PRDM16 PREX1 PRKX PROK1 PRR3 PTBP1 PTMA PTPRD PTPRK PTPRT PURB PXDN PXYLP1 QKI RAB11FIP4 RAB5C RAB6B RAB8B RAD51B RALGAPB RANBP2 RAPGEF5 RAPH1 RARB RARG RAVER1 RBBP9 RBM15B RC3H1 RDH8 RFFL RGS6 RIC3 RICTOR RIMS1 RIMS4 RNF145 RNF38 RNF44 RRP15 RS1 RSPO1 RTKN2 RTL6 SAMD12 SAMD5 SCAF11 SCN2B SDC1 SDC2 SEC14L5 SEC61A1 SELENOI SELPLG SFXN5 SGCD SH3BP2 SH3PXD2B SH3TC2 SHB SIGLEC1 SLAMF7 SLC10A7 SLC16A3 SLC16A6 SLC1A2 SLC23A2 SLC24A4 SLC25A32 SLC25A36 SLC25A53 SLC26A7 SLC2A12 SLC30A7 SLC35E1 SLC35F2 SLC41A1 SLC46A3 SLC4A1 SLC4A8 SLC5A12 SLC6A1 SLC6A2 SLC6A20 SLC6A6 SLC7A2 SLC7A8 SLC8A2 SMIM14 SMURF1 SNED1 SNRPE SNX29 SNX30 SORCS1 SOX8 SOX9 SP1 SPATA18 SPATS2L SPIN3 SPRN SRGAP2 SRGAP3 SRSF1 ST8SIA1 ST8SIA3 STC2 STIMATE STK4 STX6 STXBP1 STXBP4 SUDS3 SULT1C2 SYAP1 SYNJ1 SYT1 SYT13 TAGLN2 TDRKH TEAD1 TENT4B TENT5C TESMIN TET3 TEX2 TFAP2B TFE3 TGFBR1 TGFBR3 THBD TIGAR TIPARP TK2 TLCD3A TLN2 TM2D2 TMEM121B TMEM132B TMEM260 TMOD3 TNFRSF10B TNFRSF10D TNK1 TNPO1 TNRC6B TPM3 TPM4 TPMT TRAK1 TRDMT1 TRHDE TRIM44 TRIM55 TRIM56 TRMT5 TRPS1 TTC3 TTPAL TTYH2 TULP4 UBE2D2 UBE2Q1 UBQLN1 UBR7 UQCRB USP31 UTP25 VAMP1 VAMP2 VAT1 VPS4B WDR33 WIPF2 WIPI2 XK XXYLT1 XYLT1 YES1 YPEL2 YRDC ZBTB38 ZBTB4 ZBTB7B ZBTB8A ZC3H14 ZC3HAV1 ZCCHC3 ZFP1 ZFP90 ZIC1 ZNF146 ZNF202 ZNF217 ZNF236 ZNF250 ZNF260 ZNF263 ZNF280C ZNF304 ZNF320 ZNF33A ZNF365 ZNF398 ZNF440 ZNF471 ZNF580 ZNF618 ZNF654 ZSCAN22
Column: oncotarget-03-009-s001.xls-TargetScan-Common_targets_of_miR-1_and_miR-133_538
Caption: predicted targets of miR-1 or miR-206 and miR-133a or miR-133b was constructed using TargetScan (**Additional Table 1**)

Paper: PMC3292888 (part 2 of 2)
